Gene lists read by software from the paper's tables and supplementary files (Rummagene). Names were converted to human gene symbols, whatever the organism studied; row order is not kept.

Genes (19): ACTB AKT1 CXCL8 FOS GAPDH HRAS IL6 IRF3 JUN LITAF MAP2K7 MAPK9 PIK3CA RPS6KB1 TGFB1 TICAM1 TLR3 TLR4 TSC2
Column: main.nxml--Target
Caption: ceca, the relative expressions of the genes studied are listed in Tables 8 and **9**  Relative gene expression of apoptosis-related genes (APO1, HRAS, MEK, MAPK9, CHUK, FosB, and JunD) and metabolism-related genes (PIK3CA, AKT1, AMPK, TSC2, mTOR, 4EBP1, and S6K1) in cecal mucosa of 42-day-old broilersCecumMAPK pathwayHRASMEKMAPK9CHUKFOSJUNPI3K-Akt-mTOR signaling pathwayAKT1AMPKTSC2mTOR4EBP1S6K1

Genes (7): CXCL8 IL6 IRF3 LITAF TICAM1 TLR3 TLR4
Column: main.nxml--Unnamed_1

Genes (9): AKT1 CHUK FOS HRAS JUN MAP2K7 MAPK9 RPS6KB1 TSC2
Column: main.nxml--Unnamed_0

Paper: PMC10141502
